Paper: PMC9488107
Gene lists read by software from the paper's tables and supplementary files (Rummagene). Names were converted to human gene symbols, whatever the organism studied; row order is not kept.

Column: main.nxml--Unnamed_0
Caption: as ROS, NIR activity, ETSA, NADH, ATP and EPS, the correlation analysis was established (**Table 2**)  Pearson correlations of physiological indices of denitrifiers. Asterisks indicate the level of significance as follows: ∗p < 0.05, ∗∗p < 0.01ROSLDHSODMDHNADHATPETSANIREPS
Genes (5): SOD1 MDH2 ROS1 NOC2L ATP8A2
